Gene lists read by software from the paper's tables and supplementary files (Rummagene). Names were converted to human gene symbols, whatever the organism studied; row order is not kept.

Genes (10): CTNNB1, CSF1R, SMO, ERBB2, BRAF, KRAS, PIK3CA, MET, JAK1, NRAS
Column: pone.0095307.s003.doc-0-oncogene
Caption: MET, PIK3CA, JAK1, and SMO genes with frequencies higher than 0.1% mutation in HCC (**Table S2**)  SNP sites of 10 oncogenes checked for HCC samples. Mutation sites with the highest frequencies were selected according to the COSMIC website for HCC samples (http://www.sanger.ac.uk/genetics/CGP/cosmic/). Single-nucleotide polymorphisms (SNPs) in the CSF1R, CTNNB1, KRAS, BRAF, NRAS, ERBB2, MET, PIK3CA, JAK1, and SMO genes with frequencies higher than 0.1% mutation in HCC were listed in the table and checked in the study.(DOC)  Click here for additional data file

Genes (141): LAMC1, NKD1, CDC123, TUBB, SRXN1, GLRX2, RBM34, AKR1C2, NAA20, CTNNB1, AATF, TTLL12, OXLD1, PEA15, ALDH3A1, MYC, CCT4, RRS1, FBXO31, CCT6A, COPA, CKS2, KRTCAP2, VARS1, HABP4, IK, ARPC5, TOMM20, CASC3, AKR1C3, UBAP2L, DHX9, GNPAT, SH3BP5L, MRPS23, FASN, MCM5, IMPDH2, AIDA, IPO4, EXOSC4, BOP1, CRTAP, SLC22A23, GPX2, PPM1G, LIN7A, SPON2, HNRNPU, SMYD2, ANXA2, ALYREF, PRMT5, H1-2, GLUL, TPM3, RNF44, KPNA2, MAF1, RNF43, PSMD4, MTX1, BAG3, SF3B4, IFNGR1, TXNRD1, NELFE, CS, IGSF8, CNIH4, NSMCE2, HSP90AB1, TSKU, ACSS3, EIF2B4, TAGLN2, TKT, DRG1, UBQLN4, AKR1C1, CIZ1, BMP4, IGFBP2, GPAA1, BZW2, NARF, NPM1, RUVBL1, STMN1, COL4A1, HGS, TRIM24, ZNF687, LPIN1, GNL3, SCD, UBD, HMGA1, LCN2, SPP1, PES1, ACTL6A, VPS72, STIP1, ZNF503, RHBG, MDK, ASPSCR1, PREB, NOTUM, TUBA1B, PUF60, TCEAL9, FBL, NHP2, HSF1, SND1, GORASP2, HSPH1, SCAMP3, TMEM101, THY1, TBX3, DUSP23, SNRPC, PLVAP, HSPB1, GM2A, RPS2, AKIRIN2, SHISA4, LSM2, AXIN2, HTATIP2, MIF, CCT3, SMARCC1, DSP, CEMIP2, UBE2S, EHMT2
Column: pone.0095307.s004.xls-up_genes-ID
Caption: total of 215 genes that were significantly downregulated in all of the CB+ HCCs (**Table S3**)  List of genes with transcription significantly altered. Four paired samples derived from HBV-positive patients that harbored the CTNNB1 mutation were selected for RNA-seq. RNA single-end sequencing was performed using an Illumina GAII analyzer. 45-bp sequences called by the Illumina pipeline were mapped to the human genome (hg19). Gene annotation and the calculation of FPKM (fragments per kilobase of transcript per million mapped reads) values were determined. Differences in gene expression were assessed using Cuffdiff, with a false discovery rate correction for multiple testing. Genes with p-values ≤0.05 and a fold change ≥2 were considered differentially expressed. Significantly upregulated genes are listed in worksheet “up genes”; Significantly downregulated genes are listed in worksheet “down genes”.(XLS)  Click here for additional data file

Genes (207): DCN, ETFDH, IGF1, SDS, DAO, CLEC4G, CYP4A22, LIPG, APOF, UROC1, CD14, C7, AMBP, CLEC4M, ENO3, HABP2, CYP8B1, TMEM45A, TDO2, IGFALS, ASPG, DEFB1, ACADS, THRSP, SLC27A2, IFITM1, FCN2, HPGD, PCK1, GNE, SPRYD4, CYP2A7, SLPI, DBH, DIO1, TCIM, F11, PPP1R3B, DUSP1, SRD5A1, CYP2C18, AKR7A3, AGXT, GBP7, C5, SAA4, ASPDH, FCN3, LCAT, PTGDS, NAT2, FABP1, GOT1, SLC51A, MBL2, SLC22A7, SLC25A18, CTH, SLC28A1, KDM8, LY6E, F9, MASP1, SLC25A25, SERPINA11, VNN1, TTC36, BDH2, HGFAC, F13B, GHR, ANPEP, HAMP, CLRN3, COLEC10, FTCD, SULF2, SIK1, ASS1, SERPINA4, ATF5, HSD17B13, MARCO, IGFBP3, CMBL, IGFBP4, ALDOB, APOH, CAT, CXCL14, ANO1, SERPINA5, SYT7, EGR1, ALDH8A1, ADH1A, PROZ, AKR1D1, ERRFI1, PTH1R, KLKB1, NR0B2, SLC7A2, ZG16, AQP3, EGFR, APOA5, HES1, GPD1, ACAT1, RCAN1, CYP2A6, IER2, CRHBP, PBLD, ABHD2, CYP4A11, MTHFS, AGXT2, IGF2, FOS, NR1I2, LYVE1, GSTZ1, PHYH, SLC22A1, PON1, CYP1A2, OGDHL, ACMSD, RIDA, HBB, SLC46A3, TMPRSS6, CETP, CLEC1B, CFHR3, ADH4, SERPINA3, GBA3, GC, SLCO1B3, APOC3, APOA1, SPP2, C9, GYS2, HAO2, ECM1, INHBC, INHBE, CXCL12, FETUB, ANG, RND1, GLS2, AFM, C8A, CCL14, ACSL1, CDA, ACACB, GLDC, BCHE, PPP1R1A, LPA, CIDEB, SLC22A10, HPX, GCKR, GLYATL1, TAT, CNDP1, G6PC1, FXYD1, PON3, COLEC11, ASL, SLC10A1, DPYS, HAO1, CYP4V2, PCOLCE, OIT3, FBP1, DNASE1L3, C6, MGLL, FURIN, HMGCS2, TTR, NNMT, UGT2B7, UGT2B10, CYP2C8, NAAA, CFP, PRG4, FXYD2, HRG, HAL, MFSD2A, FGFR2, CYP2B6, TM6SF2, XDH, PGLYRP2
Column: pone.0095307.s004.xls-down_genes-ID

Paper: PMC4010419
